Paper: PMC11253350
Gene lists read by software from the paper's tables and supplementary files (Rummagene). Names were converted to human gene symbols, whatever the organism studied; row order is not kept.

Column: 12964_2024_1746_MOESM1_ESM.docx-0-Antibody
Genes (14): ACTA2 AKT1 CCL2 CD163 CD68 CD86 CLEC10A COL1A1 FCER2 GAPDH MRC1 NOS2 PECAM1 STAT1

Column: 12964_2024_1746_MOESM1_ESM.docx-2-JASPAR_TF_List
Genes (16): EHF ELF1 ELF3 FOXH1 FOXI1 FOXO1 GABPA NFATC3 NFATC4 NFIB SOX21 STAT1 STAT3 STAT4 ZNF460 ZNF816

Column: 12964_2024_1746_MOESM1_ESM.docx-2-TRRUST_TF_List
Genes (19): APEX1 ATF4 CEBPA HDAC2 IRF3 JUN NFAT5 NFIC NFKB1 NR1I2 PREB REL RELA SP1 SPI1 STAT1 STAT2 STAT3 XBP1
